Paper: PMC8187647
Source: Rummagene, which extracts columns of genes from supplementary tables. Genes are given as human symbols even where the study used another organism, and not in the table's order.

Column: 41467_2021_23827_MOESM4_ESM.xlsx-Fig_1a-Unnamed_0; 41467_2021_23827_MOESM4_ESM.xlsx-Fig_1b-Unnamed_0; 41467_2021_23827_MOESM4_ESM.xlsx-Fig_2a-Unnamed_0; 41467_2021_23827_MOESM4_ESM.xlsx-Fig_2b-Unnamed_0
Genes (19): ENO1, TPI1, GPI, SDHA, FH, CS, SDHC, TKT, OGDH, SUCLA2, SDHB, IDH2, IDH3A, PDHA1, HK1, PKM, MDH2, IDH1, PGK1

Column: 41467_2021_23827_MOESM4_ESM.xlsx-Fig_3e-Unnamed_1; 41467_2021_23827_MOESM4_ESM.xlsx-Fig_3f-Unnamed_1
Genes (6): CS, ENO1, GAPDH, TKT, SDHB, MDH2

Column: 41467_2021_23827_MOESM4_ESM.xlsx-Fig_S3a-Individuals; 41467_2021_23827_MOESM4_ESM.xlsx-Fig_S3b-Unnamed_0
Genes (7): MBD1, MBD3, MBD4, MECP2, MBD2, MBD6, MBD5
